Paper: PMC2727921
Gene lists read by software from the paper's tables and supplementary files (Rummagene). Names were converted to human gene symbols, whatever the organism studied; row order is not kept.

Column: v1.xml-Table_1-Gene_symbol
Genes (33): DRD3, IDO1, IRF9, TYK2, PNPT1, IFNAR2, ITGA4, GBP1, IL10RB, PIAS1, CASP3, SOCS3, JAK1, CASP7, VCAM1, JAK2, IL1B, DUSP1, IL12RB2, IL10, CFLAR, CD274, STAT3, STAT1, DBH, PRKCA, IRF4, TH, EIF2AK2, CASP5, CASP2, ITGB2, CASP10
